Paper: PMC3631974
Source: Rummagene, which extracts columns of genes from supplementary tables. Genes are given as human symbols even where the study used another organism, and not in the table's order.

Column: supp_140.9.2015_DEV087320.pdf-1-Unnamed_1
Caption: Supplementary Material
Genes (7): CD3D, EPCAM, IL7R, PTCRA, PTPRC, RAG1, TARP

Column: supp_140.9.2015_DEV087320.pdf-2-Unnamed_0
Caption: Supplementary Material
Genes (8): BMP2, BMP4, FOXN1, HOXA3, PAX1, PAX9, PLET1, TBX1
